Source: Rummagene, which extracts columns of genes from supplementary tables. Genes are given as human symbols even where the study used another organism, and not in the table's order.

Genes (5): HBB, HBD, HBE1, HBG1, HBG2
Column: v1.xml-Table_1-HUGO_or_MGI_nomenclature

Paper: PMC4153468
